Gene lists read by software from the paper's tables and supplementary files (Rummagene). Names were converted to human gene symbols, whatever the organism studied; row order is not kept.

Genes (1381): RBCK1 SNRPD2 TMEM141 BEX5 SFI1 CCNL2 NFKB2 LGALS9 PSMD3 RNH1 BORCS8 SNRNP70 RHBDD2 FHIP2B SELENON TMEM205 RWDD2B UBE2J2 NDUFB7 PYGO2 ZBTB17 FCGRT TPRG1L DVL1 SKIC2 VAV1 PPP2R2D SCAMP3 PSKH1 ITPA CYBA CCDC32 LIPE SYTL1 DRG2 DNM2 AGFG2 TJAP1 SRSF4 PDE9A PLEC GALT OGFR NQO2 ZFPM1 GOLGA7B RPL41 CREB3 PPP2R5D WASF2 CTC1 ATP6V0B SH2D3C NHP2 MVD NAA10 TCIRG1 ZNF764 SNRPA LSM7 GPAT4 CDK10 TMEM9 ECHS1 EIF2B5 FASTKD4 TRAPPC12 NEO1 FZR1 NCF4 SYF2 IDH3B SLC38A12 PSEN1 KAT2A TFPT C1orf35 SYNE3 ZER1 ZNF717 APBA3 UBXN6 CCNYL1 PRPF18 MAP4K1 DDX41 ATXN7L3 UNC93B1 TCF7 ADPGK MOV10 UQCC3 RPS11 VPS25 ADAM15 GMEB1 PITPNM2 SGTA TGOLN2 AGTRAP PARL EIF6 TMEM134 CPNE1 SMPD1 MAPKBP1 TIMP1 ANKRA2 ZBTB48 CTSD CASTOR1 INPPL1 PRKAR2B NAGK P4HB MRPL28 ISY1 CLK2 SIGIRR COPE B3GALT6 MYPOP SORBS3 STN1 EXOC3 IDH3G CDYL2 IP6K2 VPS16 SEPTIN1 CIB1 RAB5C ALAS1 SGSM2 CPSF1 MAST3 SLX9 DPM3 ZNF419 GPX4 PCYT2 RDH13 RASSF7 TLE3 INO80B ACO2 PACS2 GDPD3 TRIM28 PKN1 CLTB ALG1 SLC2A4RG PSMC4 FRMD8 DGCR6L BRK1 VRK3 CAPNS1 DNAJC5 SCAND1 MRPS31 NPEPL1 GPANK1 ARAF LAPTM5 MOB2 FAM229A FAABTP MCRS1 ACTR8 TPRA1 BSG PIGM CTDNEP1 SHKBP1 INO80E PAXX SNRNP27 D2HGDH LRRC14 TCFL5 GNAI2 GIT1 NDUFA10 FMNL1 EMD CCDC92 FBXL15 MED16 BTN3A2 BOP1 NRBP1 MAP1S PRKCZ ACOT8 ATF1 ITGA5 TOMM34 BICD2 YJU2 JAK3 WAS TBCD LRSAM1 RELT NUCB1 RBM38 TAF6 B4GALT7 ATXN2L PTK2B CD27 ATRIP CC2D1A GTF2F1 STK11 FXR2 EHD1 PTPN23 CD320 NUDT1 MAF1 BLVRB CCDC12 CITED4 MED15 COL6A2 CARD19 RHPN1 CYTH2 CNP MAP3K3 TSSC4 BCORL1 WIPI2 LETM1 ZNF511 GNL1 EXOSC5 OSBPL7 PAFAH1B3 CCDC107 ATP6V0E2 VPS35L MTHFR GFUS UBL7 CCDC57 CARMIL2 MAP2K2 TMEM208 APBB3 SLC25A1 INF2 ERI3 PDPK1 ILKAP ZBTB7B KLHL36 POLR3H MIB2 AK1 SCAP MAPK3 ZNF836 PLEKHO1 RPL10 FBXO31 ZNF551 TYK2 FASTK MRTO4 TUT1 PPP1R18 TRAPPC2L SH3BP1 SCYL1 PANK2 WDR18 YY1 ICAM3 SBF1 RUVBL2 DSEL AP1M1 SIRT2 ORAI2 KLF16 SLC45A4 PHKG2 CHID1 PEX16 ARHGAP9 CD99L2 MCM7 TBC1D10A PPAN DMAC2 USF2 NXF1 DGKA SH3GLB2 MMP24OS SPRYD3 PAF1 CHLSN MRPS10 DAXX NDRG1 ARHGAP45 IL4R DBP MAN2C1 PLPP5 ETS2 ABCF3 AP2A1 SEMA4D RNF121 RAPGEF1 UNC45A USP36 TUBGCP2 MEGF6 TMEM94 MEPCE ADRM1 FUCA1 INTS11 MRPS26 PLCG1 MANBAL ZNF778 DYNC1LI1 COQ9 DLGAP4 MIDEAS RBM19 CHMP6 CCDC167 TECR NDUFA3 THEM6 CCDC22 RPS18 RNF123 RHBDF2 TMEM11 TRAPPC3 PRR5 RELB TAPBP UNG GMPPB NT5C3B XPOT TBCB RIN3 ACP2 NT5C E2F6 GLYCTK TMEM14B RER1 SLC25A22 EIF3B FAM43A FAM3A STK10 SAV1 TBCA CRIP2 PHPT1 PGAP3 CLPP DOLPP1 PRDX5 TMA16 BRICD5 CNTROB ASNSD1 TBC1D22B CHTF8 MYG1 CENPX AKNA CRTC1 DAPK3 SBNO2 PPP1R13B MTRES1 DOT1L ZFYVE1 POP7 FASN WDR46 LIMS2 LMF1 PSD4 GPR108 HLA-E HSPBP1 C19orf25 NOTCH1 CD151 RNF220 NFKBIB ACCS LONP1 SNAP47 COG1 NAA80 PARVB UBXN1 SMG5 WDR13 MFSD11 ACD CIRBP TKFC UBASH3A TOX2 TANGO2 AP2A2 EPHX2 AIMP2 CNN2 SART1 TSC2 ARID3B RFXANK SPSB3 TIGD5 MAFK CENPT FIS1 RBM8A PFKL PUS1 KIF1C PYGB BRF1 CXXC1 DDX54 ORMDL3 NPM3 SLC44A2 BAG6 NRM CUL9 CLK3 WDR27 LRRC47 FBH1 NUDC LPCAT3 ARFGAP2 POLR2J SCRN2 RBM10 POLE ATP6V1E1 PXMP4 NSDHL UBTF PET117 TMEM179B IMP3 ELP6 DDX19A PGGHG BCAP31 MPZL1 YDJC CNNM3 CDK4 IP6K1 PLEKHB1 MMAB RAB11FIP4 DHCR24 LAGE3 MGAT1 ARL2 PHB1 SHC1 TRMT1 UBL4A UBE2G2 THOP1 GUCD1 AGMAT TMEM222 CINP KCTD2 C11orf68 AXIN1 CAMKK2 SNX12 HELZ2 ACAP3 GRAP CORO1B LIMD2 SEC16A RNF40 LAIR1 UBA1 CCDC88B TNIP1 SPOCK2 ANXA2R SNAI3 RPS19BP1 TMEM250 RANBP1 FAAP100 SPPL2B REXO1 BANF1 RAD50 DNAJB2 RPL28 MSRA CYBC1 PSMD13 HMGCL ARPC2 SLC39A4 RIPOR1 POLR2I ARMC5 SERF2 EPS15L1 TRIM11 STT3A SAP30BP ASPSCR1 PTCD1 GRK6 SMARCA4 APOL1 FAAP20 ADAMTS10 C6orf47 ZNF429 RRP7A CHCHD10 AP2M1 BTBD6 SBK1 EXD3 ZNF783 HAGH RPL35 AP1S2 KEAP1 R3HDM4 ATG101 GADD45GIP1 TSPAN32 POR HDGFL2 MED22 EIF3G TNFRSF25 CD81 ZNF512B ROGDI PTOV1 SLC66A2 TRAP1 NOC2L ACOT7 EDF1 FTL CSRP1 TNFRSF14 ATP2A3 GSDMD CD6 CDC34 CSNK1D TMUB2 ELOF1 PKP4 TYMP DYNLL2 PDXK CENPP TMEM219 ACADS ST3GAL1 PRPF40B TPM4 PUF60 AKAP8L THAP7 TMEM127 RABAC1 TNK2 IMPDH1 TACO1 HEMGN CD79B RFNG PLXDC1 CCM2 IFITM3 PPIE MRPL37 ULK1 MAPKAPK3 TUBGCP6 ELMOD3 CIITA MRPL41 POLD2 HSD17B10 DENND4B SLC75A1 PRR12 LGALS3BP RRP9 MTG2 UQCRC1 PRKCSH BRPF1 UBE2I CCDC28B DGAT1 MAPKAP1 HCFC1 GARRE1 MAD2L2 PRMT5 UCK1 RFX1 LTB MZT2B NPLOC4 BCL2L1 DDX56 FBRS ADPRS COQ8A AIP PRPF4 TUBB MICOS13 VAMP5 TSPO MCRIP2 MCM5 NDUFS6 BAD RPS28 HIC2 DHRS1 GSTP1 HTT TRIM8 NEK8 PLEKHB2 HAPLN3 TCEANC2 ETFB APRT ECSIT PIH1D1 OTUB1 ARID5A DDX49 ZFYVE27 DVL3 GGA1 PGD MCRIP1 PLCB2 HYI GNPDA1 PLPBP NME3 ARRDC2 LAT MRPS34 PARVG MMS19 EDC3 CTSB MICAL1 INPP5A TMEM160 GCHFR CHMP1A AP3S2 PDAP1 DDA1 SNX17 SMARCB1 BTN2A1 MVP MYO15B BORCS6 SSRP1 PPP1R7 MIDN REX1BD XPO6 SIRT7 COA8 ECH1 MLX CACNA1I MGAT4B SNRNP200 SHISA5 BRI3 FLNA INPP5D RBM42 WWP2 GRWD1 CEP164 UBIAD1 ATIC POLR2G TMEM223 TMEM175 PNMA3 ARRB2 DPP7 FIBP C8orf33 ABHD14A LZTR1 HDLBP JMJD8 CENPB CAMTA2 DDX11 OBSCN SNF8 TSPAN17 P4HTM AARS1 LY6E ARSA CD7 C12orf57 EML3 WDR82 FXYD5 TTLL12 RRAS ABCA7 PYCARD VIPR1 SPOUT1 CPTP RPS9 CHMP2A TBC1D10C PCNX2 TLE2 UBE2L3 NUBP1 HEMK1 USP20 PQBP1 FBXW5 TRPV2 SH3BP5L TXN2 TATDN2 EVL RPUSD1 CTDSP1 NDUFS7 CCS TIMM50 SIVA1 ATF6B LYSMD4 CYTH4 USP11 BRD4 LTBP3 KPNA6 ZNF175 SIPA1 HDHD3 UPP1 CNOT3 RAF1 RETREG3 CTSF DNAJC4 U2AF1L4 FAU ATP5F1D ABCB8 P3H1 DDX39A POLRMT NEDD8 LSM11 RANBP3 TECPR1 ELOB TEX264 CARNS1 VPS9D1 BATF TTC7A AMIGO2 SYNGR2 TMEM164 GMPPA H1-10 RPS5 NICOL1 GABPB2 ZFTRAF1 KDM4B IRF7 CHPF2 NDUFS5 WDR45B NDUFA9 HDAC5 BRAT1 ANKRD52 CRY2 HEXA PATZ1 GOT2 EPHA1 HEXIM1 DGKQ MUTYH RASSF1 NSFL1C NUDT16L1 TMEM120A ACBD4 PGLS TRIM27 HRAS MZT2A NSUN5 HACL2 RBMX FAM120AOS B3GAT3 NKIRAS2 TBC1D17 PKD1 ARFRP1 CDIP1 PPP1CA POLR2E CHURC1 MROH1 RASAL3 ZMIZ2 FARSA CBX6 ARMC6 ZNF776 MTA2 GTF3C5 CLUH ZFAND2B CLCN7 RANGRF IGFLR1 BBLN TUBG2 EHBP1L1 LYL1 LMAN2 VILL NFKBID METTL26 SLC3A2 AP5Z1 NCK2 GYS1 TTC16 HSBP1 CYC1 NDUFS8 NDUFA11 SLC22A17 ATOX1 ENTPD6 NCAPH2 ATP13A2 RXRB COLGALT1 TCEA2 RPS4Y1 S1PR4 MYO1G SLC38A10 NUDCD3 ILK MLST8 GPS1 PLSCR3 ISG20 NUBP2 ATP6AP1 NARF KIFC2 INAFM1 RANGAP1 MRPL12 ATG4B CAPN15 LAMTOR4 APEH NDUFB10 CDC37 NELFB TAOK2 MZF1 MADD KLHL27 CD4 MEN1 SAMD10 TNIP2 NDUFV1 RPS3 DPM2 TMC6 RPS14 ZFPL1 JADE2 INSL3 ZNF549 CDK2 BORCS7 YKT6 ARHGEF19 ARPC4 PRMT1 AMDHD2 RAB1B CBX3 RPL29 SNAPC2 TPCN1 DAZAP1 CARM1 NADSYN1 HPCAL1 MOB3A ACTR1A THAP3 AP2S1 SAC3D1 DEAF1 ZNF426 RHOT2 SUN2 CD37 ETHE1 RPS19 ACAP1 ENO3 INTS15 RPLP2 ARFGAP1 FAM174C IL16 MRPL4 LMF2 ATP6V0D1 MAP4K2 GEMIN4 SELENOM POLR2L SLC35H1 NINJ1 TMEM120B ATP5MC2 ALDH16A1 ANKRD13D MGMT ANAPC11 RPL18 TSR3 CIAO3 DCAF8 IDH2 STIP1 ARSK DDI2 GATB ZNF335 ING2 ANXA11 MAP2K7 NBEAL2 ZFP82 PIN1 PIP4P1 TMEM161A ENDOG RPS6KB2 METAP2 ATP5MC1 PPIH DVL2 NDUFAF3 PAGR1 GMIP MXD4 GUK1 DNTTIP1 OGFOD1 MBD3 ENDOV TMEM147 LIN52 PRELID1 OGFOD3 URGCP ORAI1 ALG3 CAD LCMT1 NMRAL1 RNF187 NSMCE1 IKBKE TSPAN5 PLD3 PNPLA2 PRDX2 TMEM229B ZNF316 ATG9B RPS6KA1 BIVM ZDHHC4 WDR43 YPEL3 TLE5 TJP3 FOXRED1 RCC1L TUFM PRMT2IP NTMT1 FLYWCH1 UNKL UBE2M DTX1 ZNF562 CABIN1 AKIRIN1 BCL7C G6PD SSR4 TMEM259 PLEKHJ1 DSC1 DGKZ PES1 WDR90 INPP4A IGHMBP2 PLOD3 TRMU FBRSL1 ARHGAP4 ZNF91 ATP13A1 DHRS3 PSAP LAX1 TUBD1 HSPB1 CAPN12 ODF2 SF3B5 C19orf53 GTF2H2 TMED8 PNMA6F RABGGTA CD2BP2 SLC7A1 ANKRD23 TYSND1 RPS6KA2 STX16 TXNL4A TADA3 U2AF2 PCBP4 SUGP2 DHRS13 BBC3 ZNF101 UNC13D ATG4D HVCN1 IL17RA ZNF282 SLC2A11 ANO10 APBB1 TMIGD2 GMDS CLSTN1 DPP9 RUBCN PRKD2 FLOT2 ERAP2 ISG15 TRMT2A URM1 FRG1 CDH23 EIF4G1 DOK2 NOL9 PTP4A3 WDR45 RABL6 STK11IP PSMG3 PPP1R3F XRCC6 BAP1 ARHGAP27 LTBP4 CHCHD5 CCDC137 CD82 SSH1 MRPS18A GRK2 HMBS CYB5D2 AP1G2 CCT3 YY1AP1 ISG20L2 ARRDC1 PLPP1 PIP5K1C CAPN1 MAP3K11 SPHK2 ZNF304 SLC39A3 ROMO1 TIPE1 LDLRAP1 FAM50A MIF TRAPPC6A THRA SH3TC1 ITGAL SARS2 MRPL14 ACIN1 SEC31B EIF2B4 TRAM2 BRD3 MAD1L1 COQ4 NFATC1 EXOC7 DMAP1 DDRGK1 SCNM1 SAMM50 NDUFA13 SIRT3 IFITM1 NCLN COG8 RBBP5 SCAMP2 ALKBH7 P2RX4 ZAP70 NUDT22 GALNT6 RPP21 SETD1A PARP1 VPS28 INTS1 TGFBRAP1 GSTM4 ZNF598 AAAS LSP1 SLC67A1 CNPY3 DGCR2 TPD52L2 PLEKHM2 GTPBP1 TIMM44 FKBP1A NMT1 NOL12 FAM193B RNASET2 STARD3 RNASEH2C DNAJC11 APOLD1 PSTPIP1 RPS6KA4 DCXR ABHD12 VARS1 R3HCC1 IFRD2 TFIP11 RRAGA SLC5A6 DKC1 PDZD4 TOP1MT COMMD4 RPL8 TRAPPC9 AATF SH3BGRL3 YIF1A ZSWIM1 BCL2L12 ZNF444 LYPLA2 RPS15 MIGA2 PSMD8 PSMC3 RPL36 STUB1 MAN1B1 FAM234A ENGASE DHX30 MTOR NELFA PHF13 KCNQ1 PPP1R9B ARMH1 GAK DCTN1 SLC43A1 E4F1 SNRPB RNPEPL1 FAM53B COMTD1 UBA7 ITPKB VMA21 IFT27 SELPLG BIN3 KIF22 FAHD1 KAT5 CRIPT SLC12A9 TIMM13 AOAH SUPT5H ANXA6 NCOR2 UPF1 AURKAIP1 SLC25A11 NOSIP SSNA1 VPS51 PPM1M VGLL4 USE1 NDUFAF8 JMJD6 MBOAT7 GPX1 SIT1 TM7SF2 SELENOO HGS ARL17A PMVK ATAD3B TRAPPC1 PARP10 VPS4A BFAR PMPCA ADGRE5 NAPRT WDR54 MRPL54 POLM PRPF31 NOD1 CDK2AP2 PLEKHG5 INPP5K BABAM1 OXLD1 SDF4 ZNF787 ZNRD2 MAZ GPAA1 METTL1 MAP3K6 FPGS CCDC69 DNPH1 IL32 RABL2B ENTREP3 OAZ2 FLII ANO9 SH3GL1 JMJD4 AMPD2 PNKP NHLRC3 HMOX2 TIMM10 ICAM2 UROS NAA38 GRN TOLLIP NMT2 DUS1L KCTD20 DTX2 ARHGDIA AUP1 RNF185 USP19 GGA2 PNKD COX5B RRP1 CD247 ZFP64 QSOX1 ZNF398 BCL9L REC8 PCED1A FAHD2A FAM89B DYNLRB1 TBC1D9B HCST CISH STARD7 RAD9A
Column: 41598_2023_49135_MOESM1_ESM.xlsx-turquoise-symbol
Caption: not identify any differentially expressed genes (DEGs) (Supplementary Materials Fig. E2 and Supplementary Data **S1**)  Supplementary Information 1

Genes (1125): ZNF558 LACTB2 SRSF1 PNO1 TFDP1 PEX2 NOA1 MYC PSMD10 RSAD1 C18orf32 RPL26L1 TGFBR2 GALC CCT2 CNOT9 ITM2B FGFR1 DCTD USP10 PDCD2 PSMG2 VIM HIGD2A YTHDF1 METTL9 PREP MGAT2 YWHAQ FBXO28 IFT80 SNX3 EIF4EBP2 RPRD1A TMEM42 CYB561D2 EMC4 DCAF12 KLF10 INPP5B TSC22D1 METAP1D TMTC4 TMCO6 NSMCE4A ALAD INTS10 FARS2 DYRK4 MGME1 ENOPH1 MRPL10 GTF2B OLA1 LTV1 POLR1B MOB4 PEF1 ZNF138 DTYMK TXN PROSER1 PCBP1 ZNF329 RMND5A ELP3 MSANTD3 ABCD4 ARHGEF6 CIDEB COA5 OCIAD2 CLDND1 STK40 SCCPDH ERG28 KLHL28 PCBD1 THAP11 QSOX2 GALNT12 ZNF180 GLRX3 KBTBD4 ADNP2 IMMP1L F5 HSDL2 BORA EXOSC9 DYNLT2B SLC30A5 IDNK FUNDC2 CFAP20 RCBTB1 C16orf54 SPPL3 HENMT1 STAT2 THOC7 AKIRIN2 TINF2 ITGB1BP1 GNPDA2 TGIF1 HACD4 FRAT2 NDUFB4 HACL1 GOLGA7 ESD SELENOT TIFA REPIN1 CTSW RBM4B PIGH SNRPG BTN2A2 SRGAP2 NDUFA6 CHCHD7 MRPL3 MLLT11 RWDD4 TAF4 TIMM23 CDCA7 BOLA3 GORASP1 SNRPB2 CPPED1 UAP1 UBQLN2 ZBED11 COMMD3 MTHFSD VDAC1 LRRCC1 EIF3F HMBOX1 PFN2 SEC61G OCIAD1 SPINT2 LMNB2 SUSD3 ACVR1 GPKOW SKIC8 SLC9D1 PPP1CC NPTN TNFRSF10B NAXD GATA2 DBNL GNG5 ANAPC13 SRP19 DDHD2 GNPAT PEDS1 DBI NCF2 EIF2B1 PASK NCOA4 HARS2 KIAA1191 AP5M1 DNAJC9 OGT IER3IP1 RPA1 NDUFB5 SPG21 RBBP9 LIPA TOMM40L COMMD2 LGALS3 MTO1 NLRP1 SHMT1 RAD51C CD300A HSD17B4 COXFA4 TGDS IL10RB BICRA PWP1 ST8SIA1 ZDHHC2 CFAP298 CXCR5 COMMD8 GABARAPL2 LSM1 WTAP NMRK1 SLC71A2 SLC35D2 ATL3 NR2C2AP RAB33B IKBIP SLC25A38 PYURF C12orf76 NAGPA ZCCHC17 KLHL21 TRIM32 PCCB SPCS2 RAB11A SF3B4 NIF3L1 HIVEP3 COX7B COQ6 REEP5 HMGCR HLA-C GIMAP2 SP2 MRPL49 PPP4R3B BCAP29 CUTC ADIPOR1 STARD3NL ATP5MK CCDC138 SETD6 SEC13 MMADHC PDE6B RAB9A SLC41A3 GRPEL2 TOR1A ELAVL1 SSR3 KLRB1 MARCKSL1 GNA12 SAR1A TRAPPC14 APH1B ZNF354A TBXAS1 TCEAL4 IMPDH2 RAC2 TP53INP1 KRT1 ZMYM3 MBD2 USO1 PRIMPOL C12orf75 FAM199X MPLKIP API5 CRLF3 AFDN PIGC MTMR2 FBLN7 STX10 CAMTA1 STAMBPL1 GCLC CARD16 ZNF211 SDHAF3 TMEM256 ANXA7 FAAH2 MRPL45 CZIB GHITM LCP1 MYD88 E2F4 SF3A3 NDUFA12 TRAPPC11 NECAP2 SNX2 TMBIM6 DESI1 LYAR HOPX NDUFA2 MCCC2 MTCH2 CRTAP COX7A2L USB1 DIMT1 SOD1 INO80C FHL1 SEC23B CUL4A VPS39 MRPL18 NSF FBXO41 COX7A2 TPST2 BCL2A1 PRKCB EGLN1 GLRX CHP1 CCT6A ARLN LDHA MYO6 MRPS23 LTA4H ARHGAP19 ZBED5 PRDM8 CCNB1IP1 GRSF1 CRACR2A METTL3 GGCT ITM2C GCNT4 SUPT4H1 PRKAR1A GLT8D1 OSBPL9 IDE NAAA FBXO4 UBFD1 PPP1R3B KIAA1586 BDH1 ANKAR LAMP1 DHX58 FTO PITHD1 HAUS2 TSG101 GLUL PSMA3 FNTA TRAM1 MRPS33 ABCF2 NUP93 MRPL32 RAP2B PFDN2 UQCRFS1 H2AZ1 NDUFC1 HEBP1 NIPSNAP3A TRIOBP SMYD2 FASTKD2 RASSF5 SLIRP SLC25A17 ZNF8 PPP3CB TMEM267 COA6 EVI2B SFR1 ARPC5 SF3A1 SREK1IP1 ZNF302 RPS26 PPA1 ARL6IP1 VPS36 MRPL34 HPF1 CIAO2A KPNA2 MFF ATP5F1C RHNO1 SLC39A8 UBXN2B MCFD2 ACTB ARPC3 BET1 HDDC3 GNA13 ZFP36L1 SLC35A1 PSMB4 PSMA1 PEX19 CCNG1 GRAMD2B AP3S1 UBE2G1 TLNRD1 ZNF75A RNF149 CTSC KALRN PSMB2 GZMK SAYSD1 SDR39U1 PNP CASP1 ARPC1B MLH1 SEMA4B PGS1 ZNF770 RTCA LSM3 DHRS7 PSMA5 GFM2 XPO1 TMEM109 CASP9 C8orf76 EIF4H RNF4 CEP20 RHOA STAT4 PHGDH CS HADHB NUP35 MAGED1 AZIN1 CDC42SE1 ZNF277 HIGD1A SEC11A VBP1 FAM168A TFAP4 NFYB SEPTIN2 FYCO1 MT1X TERF1 POFUT1 DONSON MTSS1 PEPD BMI1 YIPF1 PPRC1 ATP5PF SERTAD2 DEXI CDK5RAP3 HMGCS1 COPS7B DAAM1 PPP6C TMSB4X THYN1 PLAGL2 PGM1 NXT1 SNTB2 CHRNB1 MPP1 PIGG SULT1A1 CACYBP COG7 ACAD8 CETN2 GZF1 SLC25A28 LMAN1 PIGX MAPRE1 IL2RB RPL36AL DCPH1 GAN CALM2 CCR5 PEX39 PDCD5 ACAA2 VPS29 PTPN22 DCTPP1 ARMC10 ANXA4 CCL4 GID8 SMAD5 EIPR1 NFYC ELAC1 SSB MRS2 DPH3 PXN ANXA5 BLOC1S5 PRKACA ACYP1 XRCC5 RIDA NDUFAF4 ZNF83 BNIP3L PLPP6 ZNF706 RIC8A KATNIP TM2D2 PITRM1 GPX7 AK3 SCOC GNAQ MMP28 OST4 SWAP70 ZNF134 WWC2 COX11 CDC42EP3 HIKESHI PITPNA ZNF319 PERP MRPL20 AIMP1 CEP68 YEATS2 SRSF2 TSPAN2 GLE1 EIF2S3 LSR PIP4P2 ARL15 RMC1 C5orf22 TMEM70 CYRIB CTDSP2 SNRPE TCF19 KCTD10 RRM1 FAM24B GOLT1B IFT25 HAUS1 LATS1 DPP3 PTEN ANO8 PRCC ATG16L1 MKRN1 ZMPSTE24 AKTIP SNRPC ACAA1 EBNA1BP2 RBBP7 RPL27 CRKL PIGP ARHGAP31 NUP155 ERH SLC2A1 FTSJ1 HTATIP2 MARCHF5 DLAT CALHM6 TCEA1 CYREN SKP1 ORC4 LYRM1 MRFAP1 RHOH GLTP NDUFC2 RPAIN ZFYVE28 UQCRC2 FN3KRP C1orf122 SYPL1 MDGA1 MICOS10 FAS ARCN1 MBD1 COPZ1 STK26 ATP5F1A MDH2 CCDC97 GMPR2 AASDHPPT WDR53 RARA ZBTB25 TAX1BP3 WSB2 GM2A PFN1 MPC2 RANBP9 WASHC5 STK24 ATP8B2 LYSMD2 MOCS2 LSM5 FECH RPL30 ARF4 GYG1 HDAC3 RGS10 CMTM3 POLG C1orf162 REXO2 ATP5PB EID2 TADA1 CNIH4 SAR1B DAD1 TMEM71 SLC66A3 FCRL3 CSNK2B TAF1D COPS5 EIF5A2 ARV1 TFAM SERP1 RNF2 ZNF880 ADCY3 FRAT1 SNRPD3 BRI3BP PSMC2 TMEM14A AHCY EIF3M SAP18 TIMM29 CGGBP1 XTBD1 JTB IFIT3 ZNHIT3 GNG2 DECR1 PRKAB1 CAPZA2 DPY30 NUDT2 CCPG1 GOLPH3 TCP1 METTL18 CCT4 BDH2 ABCB10 NUP133 RAB2A RNF5 EXPH5 DNMT1 HTRA2 AP3M1 LPXN PGAM5 HSD17B11 NOL6 BRPF3 TNFRSF13C CGAS TMEM167A CHCHD1 SLC25A46 PCSK5 PABIR1 CRYZ KDM1A ABRAXAS2 SEC24A ZBTB22 STK25 LDOC1 KLHL12 RAD17 TXNL1 SGPP1 DENND10 OGDH LSM6 TSPYL1 NSG1 CRLS1 MCU RCBTB2 RAB7A DPF2 PEX13 GLRX5 CNBP ETFA TAP1 DCPS NAIF1 ZNF251 SMC4 LAS1L UBE2D1 AIFM1 CAT C8orf58 SLC43A3 LRRC28 LDHB BIRC2 IL1B CMPK1 ELP1 DPP8 MRPL58 VDAC2 NFE2L1 GTF2A2 CARD8 TTC9 CEBPB PPIA TMED2 PGRMC1 CYP4V2 CDIPT ITGAE PRR13 SLC10A3 ARHGEF2 ALDH18A1 TAF9 MRPL36 HSPA8 RHEB ZNF317 PCK2 ZDHHC20 CKLF FBXL12 MTHFS TMEM80 CDKN2AIP HEXB ARPP19 LYPLA1 TGIF2 MOSPD3 ACSL5 C15orf61 VAMP1 TMEM263 GTF2H5 EMC1 ZBTB6 AASDH RAB4A THAP2 TEP1 SMIM26 ZNF76 ZBTB5 AMZ2 HSPE1 RIMOC1 RAB21 H2AX EXOSC8 DYNLT3 TMEM41B GTF3C2 NAA50 ATP5MC3 EIF4E3 UGDH TBPL1 UBLCP1 TRIM13 MCUB CMTR2 CTNNBIP1 FDFT1 UBAP1 ZNF266 SEM1 GFI1 SLC37A1 EDEM2 GLCCI1 STMP1 PRKRA SNRPF MARCHF2 DYRK2 IL18RAP MFSD1 PDIA6 RAB5IF ZBTB26 CCDC71L ETNK1 PARP16 NOP10 SIAE NKRF TAGAP TSLIG1 JAKMIP1 SKA2 DRC2 SPCS1 HDAC1 COPS4 L3HYPDH BUB3 ITM2A ZNF24 USP44 ZNF281 DGUOK ARL16 TMEM9B ZNF561 PCMTD2 CDS2 CREBL2 PGM2 ALG2 STAMBP TMEM64 ZNF664 PSMG1 NUP37 THUMPD1 NRBF2 NPC2 TZMP1 PSMD11 PDE6D GNPNAT1 NIPA1 DNAJC19 NEIL1 LANCL1 ERI1 ARF6 GLOD4 MCL1 EID1 SETDB2 VMA22 COMMD6 GLMP SUMO1 PTGES3 PSMD5 ERN1 PRPSAP1 AKR1B1 CHMP5 TOMM20 PIGB HPS3 TSPAN31 GNPTG NOB1 STK32C CMTM7 NDUFAF7 TIPRL SMU1 CNDP2 ALG5 SLC25A33 NRAS TATDN1 SEC22A TIGIT KICS2 RAP1A F11R DCAF13 NDUFAB1 DPH7 FAM117A MRPL47 KDELR2 ABRAXAS1 BLCAP ZNF529 CEBPZOS ATP6V1B2 GCH1 IARS1 UBE2Q1 VPS26C ARPC1A IFT52 CIP2A TIMM9 SIAH2 SH2B3 MTPAP USP53 HSPA13 ZNF792 ZKSCAN8 SQOR DEDD LRATD2 PNRC2 MRFAP1L2 RGS19 KRT10 CHERP ZNF45 COX6A1 EMC7 AK6 ARFIP1 HS3ST3B1 SLFN11 SNAPIN MED21 OSTF1 BCKDHB DPYSL2 RNFT1 TMEM126A RAP1GAP2 NOTCH2 CCNG2 ZNF345 SLC44A1 RNF141 GLYR1 RIT1 COTL1 LRRC42 RSBN1 SLC9A6 WDR1 TXNDC9 ZC3H12D DCAF5 METTL4 DYNLL1 TMEM59 HNRNPA1L3 LAMTOR1 RPE HNRNPLL ATP6V1G1 PIP4K2B BLMH YTHDF2 ZNF263 HSF2 DNAJA1 LRR1 POLI NUDT5 RBM48 LRIG1 VMA12 RNF44 PCIF1 CSTF1 NET1 ADAM17 SEPTIN8 TAF9B ZCCHC8 SF3B6 SPATA2 LRRC37B NUDT9 BPGM IFT57 ZNF623 GRHPR SEC14L1 TRAPPC13 ATPAF1 UQCC5 RIOK2 RFC4 WRNIP1 PIAS3 SSR2 BLOC1S4 DNAJC14 SLC25A3 RAB5B PMPCB CCNY C1QBP MGST3 RNF113A SEC61B ETAA1 PSMB3 UBE2R2 PSMA2 TDP1 ZDHHC7 METTL23 BBS2 COA1 ZNF567 S100A6 HMGN3 TMEM230 WBP2 NUDT16 ORC5 RAB1A ITGB3BP GPD1L CNPY2 INTS14 DIPK1A BLOC1S1 BAHD1 ZNRF2 ZCCHC3 SESN1 NPC1 CIPC NR3C1 S100A10 FOXN2 SRI APOOL MKRN2 CRY1 MEI1 CD53 NIPA2 PGK1 ECI2 ABR TSPAN3 PRKACB ATRAID FBXL3 CAPN2 PCMT1 ZMIZ1 SUMO2 CPEB3 ZFAND1 TAF12 SPTSSA PYROXD2 ZFP1 GLO1 ACTR1B ATP5F1B RWDD1 ALOX5AP CDR2 NDUFB6 DRAM2 SMS SELENOF PTPRM METTL5 POLR2K SLC39A6 SLC6A6 EEF1E1 DUSP11 RUNX2 USP38 MTX2 INTS12 PYM1 RALBP1 TRIM21
Column: 41598_2023_49135_MOESM1_ESM.xlsx-Blue-SignGenes; 41598_2023_49135_MOESM1_ESM.xlsx-Blue-ENSG
Caption: not identify any differentially expressed genes (DEGs) (Supplementary Materials Fig. E2 and Supplementary Data **S1**)  Supplementary Information 1

Genes (1127): PRR13 CFAP20 NFYC TATDN1 FASTKD2 NSF RBBP7 VPS39 CTSW LATS1 GATA2 ZNF251 STAMBP NMRK1 METTL23 TRIM13 SERP1 ARPC1A METAP1D RFC4 YWHAQ ACVR1 GAN CHRNB1 GID8 ZNF281 NUDT9 DNAJC14 CHCHD7 CASP1 PRDM8 SLC35D2 FDFT1 DYNLT2B THUMPD1 DCTD PTGES3 HMGCR UQCRFS1 UBE2R2 BRI3BP ZNF561 ZFYVE28 FECH GLTP RAB33B TXNDC9 LSM5 SEC11A TAF4 CDIPT SEC24A FTSJ1 MRPL49 ST8SIA1 GZMK PITRM1 ZCCHC17 WDR1 ARPC1B IFT80 GHITM HACD4 SRSF2 ERN1 MT1X ZNHIT3 CCDC97 DDHD2 NSMCE4A MOB4 GLOD4 SNRPB2 PFN1 ATP5MK RAB4A SLC44A1 ELAVL1 CNOT9 ZBTB6 FOXN2 TRIOBP CRLS1 DPY30 RBM48 NUDT16 C1QBP FBXL3 ATPAF1 PLAGL2 BOLA3 RPA1 VPS29 SLC25A33 ATL3 GZF1 DPP3 COX7A2 MFF PGM2 TMTC4 MLLT11 NIPA1 MBD1 PSMG1 THAP11 CEBPZOS CTNNBIP1 HIVEP3 DCPH1 GNPDA2 ACTR1B SLC25A3 USP10 ATRAID ECI2 IFT57 RNF44 CD53 BUB3 SLC30A5 GTF3C2 TSPAN2 CRYZ AMZ2 COPS7B ATP6V1G1 HIGD2A RNF113A INPP5B GCH1 ALAD LTV1 ARPC3 MRPS23 LANCL1 ZMIZ1 TTC9 TCP1 METTL3 EBNA1BP2 ORC4 ATP5F1B ABCF2 ACAA1 NIPA2 STK24 MCFD2 H2AZ1 ATG16L1 MRPL3 KPNA2 HNRNPLL SMYD2 HSD17B4 EVI2B CHMP5 MTSS1 ERH RIOK2 BLOC1S5 AZIN1 C18orf32 RHEB NDUFB6 ZNF792 SPINT2 PSMD5 FNTA SRSF1 STK40 CREBL2 DENND10 GNA12 SHMT1 CNDP2 ARHGAP19 IL18RAP COMMD6 SLC25A17 BLCAP DPP8 ATP8B2 NAIF1 HOMEZ ATP5F1A SERTAD2 PGS1 C8orf58 NPTN KBTBD4 TFAP4 CDS2 LMNB2 BMI1 ABRAXAS2 FAM24B CDR2 IER3IP1 DCTPP1 NOB1 LAS1L NDUFB5 SESN1 SNRPE AKR1B1 CMTM3 MED21 PPA1 RNF149 CCPG1 FBXO4 TAF9B CHERP SGPP1 HTRA2 ATP6V1B2 TCF19 VDAC1 SFR1 SPTSSA SEC22A C5orf22 TAF12 NUP35 FN3KRP MCU ZMPSTE24 EIF3F SETD6 DBNL LDHB ARHGAP31 CCT2 MTCH2 SEMA4B CYP4V2 WASHC5 TERF1 SDHAF3 SPPL3 CIPC ERG28 SLC10A3 PDIA6 CCDC71L HDDC3 MTPAP TAX1BP3 MARCKSL1 THYN1 AASDH IL2RB ZNF558 NLRP1 PCMT1 ITM2B CRLF3 PPP1CC GRAMD2B GMPR2 HAUS1 DRAM2 FAM199X WDR53 PSMD10 RARA C1orf122 KLHL21 MRPL32 ZNF623 EIF4H GABARAPL2 METTL5 DPH7 CDC42EP3 PRKACB PWP1 CALHM6 DHX58 SNRPC NAA50 PRCC AFDN PPIA POLR1B BRPF3 IFT25 GALC ZNF664 NR3C1 GRSF1 SMAD5 ZNF8 SMC4 EIF2B1 ZNRF2 LSM6 TRAPPC11 POLR2K CNBP CAPN2 KATNIP ZNF880 USO1 USP44 ATP5F1C SLC43A3 SNTB2 LYAR PPP1R3B VPS26C TSC22D1 SAR1A CALM2 PEX19 CIDEB TIPRL ITGAE MPP1 IDNK ZBTB5 SKA2 RMND5A ARL16 DGUOK BLOC1S4 DIMT1 PERP S100A10 SAYSD1 GLRX3 TMEM230 SF3B4 RUNX2 CSTF1 IDE GLMP GIMAP2 ETNK1 IFIT3 GNA13 SLC39A8 CCDC138 CRY1 USP38 DECR1 UBXN2B GNPAT HSDL2 ANXA4 TEP1 NFYB PFN2 LRATD2 PSMA3 ARF6 HEXB PABIR1 CYREN NR2C2AP PYURF CMTM7 SNRPG MICOS10 ZNF345 PRKRA GOLGA7 NDUFA12 MOCS2 SPCS2 COX6A1 SCCPDH NDUFAF4 HPF1 SPG21 RPE TMSB4X ZNF317 TMBIM6 DPH3 RBBP9 UBAP1 NAAA TRIM32 DYNLL1 GOLPH3 NEIL1 ZBED5 RIT1 DNAJC9 ZDHHC20 MSANTD3 ARCN1 ZDHHC2 RWDD1 GLRX RAC2 MMADHC NUDT2 STK32C THAP2 UAP1 ZFP1 FUNDC2 ZBED11 MRPL18 COX7A2L BAHD1 COPZ1 TOR1A TADA1 RALBP1 GTF2A2 MTX2 TGIF2 NIF3L1 ADIPOR1 SELENOF BPGM ANXA7 VMA22 UBLCP1 RAB2A EXPH5 PEX39 HMGCS1 PARP16 ZNF302 PNP CCT4 NDUFA6 CYRIB BLOC1S1 GPKOW RNF141 COG7 EXOSC8 MCCC2 C1orf162 PSMG2 PRIMPOL GLT8D1 ITGB3BP SLC37A1 SLC6A6 YTHDF1 LSM1 TMEM42 RCBTB1 POLI DEXI OLA1 CZIB NDUFC2 TMEM14A RAB5B ADAM17 VAMP1 NOL6 RNF5 RMC1 HSF2 POFUT1 SF3B6 ARL15 PSMD11 ITGB1BP1 YEATS2 ACAA2 ZBTB26 TPST2 ZBTB25 CEP68 ARMC10 GLYR1 CRTAP H2AX PCK2 MDGA1 ACSL5 NDUFC1 ELP3 TAF9 RIC8A ATP5MC3 MCUB LRRC42 ARL6IP1 CTDSP2 HADHB ZKSCAN8 HIGD1A MTO1 CFAP298 RAP1A COQ6 MKRN2 SULT1A1 COA6 ZNF134 SPCS1 TSG101 CPEB3 NUP93 MCL1 NPC1 IFT52 SUSD3 ZNF75A REEP5 ELP1 SRP19 OGT COPS5 NDUFAB1 SNRPD3 PLPP6 DYRK4 UBE2Q1 BCL2A1 IL10RB HEBP1 DUSP11 AIMP1 MYO6 FCRL3 RHNO1 CDC42SE1 RSBN1 MTMR2 KLHL28 CAPZA2 UBQLN2 HDAC1 PIGB GCNT4 NRAS DESI1 PSMA1 SF3A1 NFE2L1 FRAT2 TP53INP1 PIAS3 RNF2 GLRX5 SLC41A3 RBM4B PIGH YTHDF2 RCBTB2 COX7B ARV1 SLFN11 MTHFSD EIPR1 TSLIG1 SOD1 ZFAND1 BORA GRHPR PGK1 PCCB GTF2B NUP37 ADCY3 XTBD1 SH2B3 HSD17B11 CCNG1 GNPNAT1 KIAA1586 ZNF770 COPS4 CHP1 JAKMIP1 CKLF CAMTA1 IMMP1L ELAC1 TMEM59 CUL4A THOC7 EID2 ZNF211 MRPL34 LSR BIRC2 FHL1 FBXL12 GALNT12 OCIAD1 RIMOC1 VMA12 KIAA1191 GNG5 LDHA AP3S1 CASP9 RNFT1 CIP2A DAD1 TRAPPC13 KCTD10 S100A6 PIGP ZNF354A WRNIP1 ZNF319 ACTB ZNF24 SLC25A28 FAS F11R PSMB2 ATP5PF MARCHF2 TBXAS1 NET1 PHGDH RANBP9 GM2A PRKAB1 ARPP19 WSB2 NDUFA2 HIKESHI TMEM9B AASDHPPT SNRPF PITPNA MGST3 RAB11A DRC2 TFDP1 MOSPD3 MMP28 RAD51C CNIH4 METTL18 SMS GRPEL2 HLA-C ZNF266 CEBPB MPLKIP TMEM109 KLHL12 ZNF277 TRAM1 AKTIP LDOC1 AK6 ZNF76 SELENOT SLC71A2 SEC14L1 HAUS2 TRIM21 ALG5 PSMA5 RNF4 MBD2 PNO1 EIF4EBP2 POLG PASK ARF4 PCBP1 CRACR2A PPP6C DPYSL2 PXN SP2 TOMM20 SIAE SLIRP LPXN MRPL58 IMPDH2 OSTF1 PREP CIAO2A NOTCH2 DNMT1 MYD88 METTL4 KDELR2 TIMM29 HDAC3 CGGBP1 DNAJC19 SEC61B ANAPC13 SETDB2 CUTC STMP1 PCIF1 PYROXD2 MGME1 SIAH2 C12orf76 REXO2 MRPL45 LRRC28 STX10 NOP10 INTS10 SLC2A1 FTO RPL26L1 LACTB2 CDK5RAP3 PEF1 PRKAR1A SLC35A1 EIF5A2 CPPED1 HSPA13 GPX7 MAGED1 FGFR1 ARHGEF6 MLH1 SQOR CAT RHOH EMC4 TMEM267 DEDD SAR1B ZNF83 DAAM1 EEF1E1 CEP20 AP5M1 SNX3 CCR5 NUP133 SCOC PPP4R3B SEC61G C15orf61 RHOA PEX2 PIGX ARLN COA1 MRPL10 PPRC1 MYC DCPS USP53 RTCA AHCY INO80C PYM1 LMAN1 PSMA2 PGM1 BTN2A2 RPL36AL UGDH TGDS DLAT EXOSC9 STARD3NL LGALS3 FRAT1 ABCD4 GFM2 SSR2 CDKN2AIP NIPSNAP3A PRKCB SUPT4H1 TIMM23 PROSER1 PGAM5 HSPA8 BLMH C12orf75 AP3M1 CYB561D2 DCAF12 C16orf54 TMEM126A EGLN1 TXNL1 ARPC5 TOMM40L RWDD4 RPAIN TMCO6 BCKDHB PCMTD2 NDUFAF7 SPATA2 ZNF329 SLC39A6 PEDS1 SLC66A3 DNAJA1 ALG2 DCAF13 RPS26 MARCHF5 PSMB3 KRT1 TINF2 AKIRIN2 JTB CACYBP ITM2C COA5 CCNB1IP1 HMGN3 AIFM1 PIP4P2 UBFD1 SEPTIN2 MFSD1 MTHFS SNX2 SEM1 LCP1 APOOL SRGAP2 CRKL LYSMD2 WWC2 SMU1 PRKACA FBXO28 HACL1 STAT2 GORASP1 PTEN ZNF180 DBI HPS3 ZDHHC7 ETAA1 MDH2 DCAF5 EIF2S3 TMED2 GLCCI1 ANO8 PEX13 SDR39U1 RAB1A STAMBPL1 OCIAD2 KLRB1 TSPAN3 COXFA4 TIGIT XPO1 SLC25A46 ZMYM3 COTL1 TIFA BICRA ACYP1 EMC7 TMEM41B TAF1D CMTR2 STAT4 ZCCHC3 ACAD8 MPC2 BDH2 SKIC8 COMMD3 EIF4E3 ARHGEF2 GLO1 EIF3M DYRK2 QSOX2 TMEM70 ARFIP1 CDCA7 FYCO1 SNAPIN SREK1IP1 UQCRC2 LTA4H RGS19 SWAP70 TM2D2 ZNF567 GOLT1B PDCD2 ZBTB22 LAMP1 GNAQ ZCCHC8 CARD8 WTAP ZC3H12D MEI1 LSM3 PRPSAP1 BDH1 HTATIP2 OST4 PPP3CB ERI1 SUMO1 MRPS33 LIPA GLE1 SEPTIN8 API5 DONSON ESD FBLN7 INTS14 NDUFB4 ZNF45 MRS2 RSAD1 F8A1 BET1 BNIP3L CHCHD1 L3HYPDH RAB9A FAM168A NUP155 GLUL UQCC5 ALDH18A1 HARS2 VDAC2 TFAM TLNRD1 PCSK5 E2F4 TMEM263 TBPL1 NECAP2 CGAS LAMTOR1 LRRCC1 FARS2 RGS10 PCBD1 WBP2 MRPL36 ADNP2 TMEM64 VIM TGFBR2 CS CSNK2B KLF10 STK25 NRBF2 LRR1 INTS12 HS3ST3B1 PTPRM RAP1GAP2 TMEM256 RPL30 IL1B TNFRSF10B NXT1 VPS36 ASB3 SYPL1 GYG1 SRI PITHD1 CCL4 ATP5PB UBE2G1 PGRMC1 TMEM71 GFI1 LRRC37B HMBOX1 PFDN2 TCEA1 CXCR5 NCF2 MAPRE1 PIGG CMPK1 DPF2 GTF2H5 SLC9A6 SLC25A38 KICS2 NAGPA PDE6D TDP1 NAXD SF3A3 TSPYL1 ZNF138 SUMO2 ZFP36L1 PDCD5 TZMP1 MGAT2 CTSC PDE6B FAM117A CD300A CLDND1 HENMT1 PNRC2 NOA1 RPRD1A NCOA4 ZNF529 RAB5IF NKRF COX11 TCEAL4 TMEM80 COMMD8 RASSF5 SMIM26 ANKAR SEC23B GCLC TGIF1 SKP1 XRCC5 AK3 MKRN1 UBE2D1 NUDT5 RPL27 REPIN1 PMPCB TNFRSF13C TMEM167A SAP18 MRPL20 DHRS7 RAB21 SSR3 KRT10 RAB7A NSG1 BCAP29 RAD17 METTL9 CARD16 PTPN22 ABR RIDA LYRM1 KDM1A PSMC2 CCT6A ZNF263 FBXO41 EDEM2 GNG2 COMMD2 ABRAXAS1 CCNG2 TIMM9 TRAPPC14 FAAH2 GNPTG SEC13 EID1 EMC1 LYPLA1 GGCT ENOPH1 CETN2 ABCB10 TAP1 HOPX LRIG1 MRPL47 ITM2A TSPAN31 F5 DYNLT3 KALRN DIPK1A NPC2 ZNF706 VBP1 OSBPL9 PSMB4 USB1 IKBIP GPD1L CNPY2 SLC9D1 RRM1 TXN PIP4K2B APH1B PIGC HSPE1 IARS1 BBS2 ORC5 STK26 C8orf76 DTYMK CCNY TAGAP YIPF1 RAP2B ETFA ANXA5 IGSF9B OGDH PEPD ALOX5AP SSB MRFAP1
Column: 41598_2023_49135_MOESM1_ESM.xlsx-Blue-symbol
Caption: not identify any differentially expressed genes (DEGs) (Supplementary Materials Fig. E2 and Supplementary Data **S1**)  Supplementary Information 1

Genes (20): PHB2 SHMT2 ENTPD1 CD79A DPYD URB1 SBF2 BTN3A1 ZNF81 ASH1L RALGAPA1 WDFY4 INVS AP3B1 MIA3 AKIP1 CRCP RAD51B CYB5R3 H3-3A
Column: 41598_2023_49135_MOESM3_ESM.docx-1-Gene
Caption: not pass the initial QC and were excluded from the analysis (Supplementary Materials Fig. **E1**)  Supplementary Information 3

Paper: PMC10739740 (part 5 of 5)
